Gene lists read by software from the paper's tables and supplementary files (Rummagene). Names were converted to human gene symbols, whatever the organism studied; row order is not kept.

Genes (6): CD63, CD81, CD9, L1CAM, SLC40A1, TFRC
Column: ddaf096.nxml-Table_1-Protein

Paper: PMC12368772
